Source: Rummagene, which extracts columns of genes from supplementary tables. Genes are given as human symbols even where the study used another organism, and not in the table's order.

Genes (278): AAR2 ABL1 ACVR1 ADAM10 AGFG2 ANKFN1 ANKRD37 ANO10 APC APOLD1 ARCN1 ARHGAP6 ARMH3 B2M B3GALT1 BAG3 BAGE5 BBS5 BEST3 BLCAP BPY2 BUB3 C17orf75 C19orf18 C2orf69 C9 CALM3 CAMK2G CAPN1 CASD1 CCDC69 CCNG2 CCNL1 CCT8L2 CD93 CDC40 CDC42BPA CDH11 CDK16 CDK6 CDKN1B CDY2B CEMIP CENPT CENPU CHEK1 CHEK2 CHMP1B CLEC9A CMPK1 CNTNAP4 COPB1 COQ8B CPA4 CST3 CST5 CTNND2 CUL5 CWC27 CYP11A1 DDX55 DHDDS DNAH7 DOK6 DPEP2 DPP10 DPP4 DPT DRC3 DXO EEF2K EIF5 EP300 EREG F11R FANCE FBLN1 FCRL6 FEZF2 FICD FLVCR2 FPR1 FZD6 GIP GLUD1 GLYATL1 GMDS GOLGA8G GORAB GPHN GPRC5D GRK2 GRPEL2 GSPT2 GTPBP8 HADH HADHA HCK HDHD2 HIPK4 HK3 HMGN5 HNRNPC IFNE IFT81 INO80E IP6K3 JAK1 KCNK6 KHDRBS1 KMT2A KRTAP4-4 KSR2 LMO7 LRIG3 LRRC3 LRRN1 LUC7L MAL MAP3K11 MAP3K4 MARCHF9 MARK1 MDGA1 MDGA2 MICOS10 MRPL15 MRPL21 MRPS31 MS4A13 MT1X MTMR6 MYO9B NAA15 NAP1L2 NAPA NBN NDST3 NECAB1 NECAP2 NEIL2 NFKB1 NLGN3 NLRC4 NLRP10 NME5 NMT2 NRBP2 NRSN2 NUDT21 OMD OR51T1 OTOF PCDH12 PCDHAC1 PCDHGA11 PCK2 PCYT1B PDCD2L PDGFC PDIA2 PGAP1 PHKG2 PIGM PIK3R3 PIKFYVE PINK1 PIP4K2B PKHD1L1 PLAA PLD1 POGLUT1 POLR1C POLR3H PPFIBP1 PPHLN1 PPP1R12B PPP1R14A PPP1R3A PPP1R9A PPP2R2B PRKCH PRKDC PRSS27 PSMC1 PSMC2 PSMC4 PSMC6 PSMD1 PSMD3 PSMD6 PSMD7 PTGER4 PTPMT1 PYCR3 PYGO2 R3HCC1L RACGAP1 RAP1A RAP2A RAPSN RB1 RBFOX1 RBM4B RBMY1E RCOR1 REP15 RGS11 RGS7BP RIMS2 RORA RPAIN RPS27A RPTN RTL9 SALL4 SATL1 SAXO5 SCFD2 SCN2B SCRN2 SEPTIN4 SERPINA11 SF3A2 SF3B3 SGCD SH3TC2 SIDT1 SIGLEC12 SLAMF7 SLC22A24 SLC25A34 SLC4A4 SLC9A9 SLU7 SMC1B SNAP23 SNRK SNRPA SNX14 SOCS6 SOX30 SRSF2 SSUH2 STK36 STRC STX16 STYX SUSD1 SYNDIG1 TBC1D32 TCEA3 TGM3 THUMPD3 TIE1 TMEM143 TMEM25 TMEM41A TMPRSS11D TNKS TP63 TRIM73 TRMT9B TSPAN5 TXK TYRP1 UBR4 UROD UTP23 VPS28 YAE1 ZFP1 ZMYND19 ZNF396 ZNF418 ZNF557 ZNF605 ZNF746
Column: KAUP_A_1856493_SM1378.xlsx-Table_S1-_Hits-Table_S1_Identified_hits_that_could_modulate_the_ALP_or_UPS_in_the_lentiviral_shRNA_library_screen
Caption: Supplemental Material  Click here for additional data file

Genes (69): AAR2 APC ARCN1 B3GALT1 C19orf18 CAPN1 CASD1 CCT8L2 CDKN1B CHEK1 COPB1 CPA4 CST5 CTNND2 DHDDS DPEP2 EIF5 EP300 FLVCR2 FPR1 GLUD1 GOLGA8G HADH HADHA HDHD2 KRTAP4-4 LRIG3 LUC7L MDGA1 NAP1L2 NBN NDST3 NLGN3 NMT2 OMD PCK2 PCYT1B PGAP1 PLAA PLD1 POLR3H PPHLN1 PSMC4 PSMD6 PTGER4 PTPMT1 RACGAP1 RAP1A RAPSN RBM4B RCOR1 REP15 RPAIN SALL4 SH3TC2 SIGLEC12 SLC9A9 SNAP23 SNX14 SOX30 STRC TGM3 TMEM41A TNKS TYRP1 VPS28 ZNF396 ZNF418 ZNF605
Column: KAUP_A_1856493_SM1378.xlsx-Table_S2-_Top_hits-Table_S2_Identified_top_hits_that_could_modulate_the_ALP_or_UPS_in_the_lentiviral_shRNA_library_screen_extended_Table_1
Caption: Supplemental Material  Click here for additional data file

Genes (45): PSMA1 PSMA2 PSMA3 PSMA4 PSMA5 PSMA6 PSMA7 PSMA8 PSMB1 PSMB10 PSMB11 PSMB2 PSMB3 PSMB4 PSMB5 PSMB6 PSMB7 PSMB8 PSMB9 PSMC1 PSMC2 PSMC3 PSMC3IP PSMC4 PSMC5 PSMC6 PSMD1 PSMD10 PSMD11 PSMD12 PSMD13 PSMD14 PSMD2 PSMD3 PSMD4 PSMD5 PSMD6 PSMD7 PSMD8 PSMD9 PSME1 PSME2 PSME3 PSME4 PSMF1
Column: KAUP_A_1856493_SM1378.xlsx-Table_S3-_Proteasome_genes-Table_S3_Compared_proteasome_genes
Caption: Supplemental Material  Click here for additional data file

Genes (418): AFF4 AKTIP AMFR ANAPC11 ANKIB1 AREL1 ARIH1 ARIH2 ARK2C BARD1 BFAR BIRC2 BIRC3 BIRC6 BIRC7 BMI1 BRAP BRCA1 CBL CBLB CBLC CBLL1 CBLL2 CCNB1IP1 CDC34 CGRRF1 CHFR CNOT4 COP1 CUL9 DCST1 DTX1 DTX2 DTX3 DTX3L DTX4 DZIP3 E4F1 FANCL G2E3 HACE1 HECTD1 HECTD2 HECTD3 HECTD4 HECW1 HECW2 HERC1 HERC2 HERC3 HERC4 HERC5 HERC6 HLTF HUWE1 IHO1 IRF2BP1 IRF2BP2 IRF2BPL KCMF1 KMT2C KMT2D LNX1 LNX2 LONRF1 LONRF2 LONRF3 LRSAM1 LTN1 MAEA MAP3K1 MARCHF1 MARCHF10 MARCHF11 MARCHF2 MARCHF3 MARCHF4 MARCHF5 MARCHF6 MARCHF7 MARCHF8 MARCHF9 MDM4 MECOM MEX3A MEX3B MEX3C MEX3D MGRN1 MIB1 MIB2 MID1 MID2 MKRN1 MKRN2 MKRN3 MNAT1 MOCS3 MSL2 MUL1 MYCBP2 MYLIP NAE1 NEDD4 NEDD4L NEURL1 NEURL1B NEURL3 NFX1 NFXL1 NHLRC1 NOSIP NSMCE1 OBI1 PCGF1 PCGF2 PCGF3 PCGF5 PCGF6 PDZRN3 PDZRN4 PELI1 PELI2 PELI3 PEX10 PEX12 PEX2 PHF7 PHRF1 PJA1 PJA2 PLAG1 PLAGL1 PML PPIL2 PRKN PRPF19 RAD18 RAG1 RAPSN RBBP6 RBCK1 RBX1 RC3H1 RC3H2 RCHY1 RFFL RFPL1 RFPL2 RFPL3 RFPL4A RFPL4AL1 RFPL4B RFWD3 RING1 RLF RLIM RMND5A RMND5B RNF10 RNF103 RNF11 RNF111 RNF112 RNF113A RNF113B RNF114 RNF115 RNF121 RNF122 RNF123 RNF125 RNF126 RNF128 RNF13 RNF130 RNF133 RNF135 RNF138 RNF139 RNF14 RNF141 RNF144A RNF144B RNF145 RNF146 RNF148 RNF149 RNF150 RNF151 RNF152 RNF157 RNF166 RNF167 RNF168 RNF169 RNF17 RNF170 RNF175 RNF180 RNF181 RNF182 RNF183 RNF185 RNF186 RNF187 RNF19A RNF19B RNF2 RNF20 RNF207 RNF208 RNF212 RNF212B RNF213 RNF214 RNF215 RNF216 RNF217 RNF220 RNF222 RNF223 RNF224 RNF225 RNF24 RNF25 RNF26 RNF31 RNF32 RNF34 RNF38 RNF39 RNF4 RNF40 RNF41 RNF43 RNF44 RNF5 RNF6 RNF7 RNF8 RNFT1 RNFT2 RSPRY1 SAE1 SCAF11 SH3RF1 SH3RF2 SH3RF3 SHPRH SIAH1 SIAH2 SIAH3 SMURF1 SMURF2 STUB1 SYVN1 TMEM129 TRAF2 TRAF3 TRAF4 TRAF5 TRAF6 TRAF7 TRAIP TRIM10 TRIM11 TRIM13 TRIM15 TRIM17 TRIM2 TRIM21 TRIM22 TRIM23 TRIM24 TRIM25 TRIM26 TRIM27 TRIM28 TRIM3 TRIM31 TRIM32 TRIM33 TRIM34 TRIM35 TRIM36 TRIM37 TRIM38 TRIM39 TRIM4 TRIM40 TRIM41 TRIM42 TRIM43 TRIM43B TRIM44 TRIM45 TRIM46 TRIM47 TRIM48 TRIM49 TRIM49B TRIM49C TRIM49D1 TRIM5 TRIM50 TRIM51 TRIM52 TRIM54 TRIM55 TRIM56 TRIM58 TRIM59 TRIM6 TRIM60 TRIM61 TRIM62 TRIM63 TRIM64 TRIM64B TRIM64C TRIM65 TRIM67 TRIM68 TRIM69 TRIM7 TRIM71 TRIM72 TRIM73 TRIM74 TRIM75 TRIM77 TRIM8 TRIM9 TRIML1 TRIML2 TRIP12 TTC3 UBA1 UBA2 UBA3 UBA5 UBA6 UBA7 UBE2A UBE2B UBE2C UBE2D1 UBE2D2 UBE2D3 UBE2D4 UBE2E1 UBE2E2 UBE2E3 UBE2F UBE2G1 UBE2G2 UBE2H UBE2I UBE2J1 UBE2J2 UBE2K UBE2L3 UBE2L5 UBE2L6 UBE2M UBE2N UBE2NL UBE2Q1 UBE2Q2 UBE2R2 UBE2S UBE2T UBE2U UBE2V1 UBE2V2 UBE2W UBE2Z UBE3A UBE3B UBE3C UBE3D UBE4A UBE4B UBOX5 UBR1 UBR2 UBR3 UBR4 UBR5 UBR7 UHRF1 UHRF2 UNK UNKL VPS11 VPS18 VPS41 VPS8 WDR59 WDSUB1 WWP1 WWP2 XIAP ZBTB12 ZFP91 ZFPL1 ZFTRAF1 ZNF280A ZNF341 ZNF511 ZNF521 ZNF598 ZNRF1 ZNRF2 ZNRF3 ZNRF4 ZXDC
Column: KAUP_A_1856493_SM1378.xlsx-Table_S4-_Ub_enzyme_genes-Table_S4_Compared_ubiquitinating_enzyme_genes
Caption: Supplemental Material  Click here for additional data file

Genes (85): ALG13 ATXN3 ATXN3L BAP1 CYLD JOSD1 JOSD2 MINDY1 MINDY2 MINDY3 MINDY4 MINDY4B OTUB1 OTUB2 OTUD1 OTUD3 OTUD4 OTUD5 OTUD6A OTUD6B OTUD7A OTUD7B OTULIN OTULINL PAN2 TNFAIP3 UCHL1 UCHL3 UCHL5 USP1 USP10 USP11 USP12 USP13 USP14 USP15 USP16 USP17L2 USP18 USP19 USP2 USP20 USP21 USP22 USP24 USP25 USP26 USP27X USP28 USP29 USP3 USP30 USP31 USP32 USP33 USP34 USP35 USP36 USP37 USP38 USP39 USP4 USP40 USP42 USP43 USP44 USP45 USP46 USP47 USP48 USP49 USP5 USP50 USP51 USP53 USP54 USP6 USP7 USP8 USP9X USP9Y USPL1 VCPIP1 YOD1 ZRANB1
Column: KAUP_A_1856493_SM1378.xlsx-Table_S5-_DUB_genes-Table_S5_Compared_deubiquitinating_enzyme_genes
Caption: Supplemental Material  Click here for additional data file

Genes (226): AMBRA1 APOL1 ARNT ARSA ARSB ATF4 ATF6 ATG10 ATG101 ATG12 ATG13 ATG14 ATG16L1 ATG16L2 ATG2A ATG2B ATG3 ATG4A ATG4B ATG4C ATG4D ATG5 ATG7 ATG9A ATG9B ATIC BAG1 BAG3 BAK1 BAX BCL2 BCL2L1 BECN1 BID BIRC5 BIRC6 BNIP1 BNIP3 BNIP3L CALCOCO2 CAMKK2 CANX CAPN1 CAPN10 CAPN2 CAPNS1 CASP1 CASP3 CASP4 CASP8 CCL2 CCR2 CD46 CDKN1A CDKN1B CDKN2A CFLAR CHMP2B CHMP4B CLN3 CTSB CTSD CTSL CX3CL1 CXCR4 DAPK1 DAPK2 DDIT3 DIRAS3 DLC1 DNAJB1 DNAJB9 DRAM1 EDEM1 EEF2 EEF2K EGFR EIF2AK2 EIF2AK3 EIF2S1 EIF4EBP1 EIF4G1 ERBB2 ERN1 ERO1A FADD FAS FKBP1A FKBP1B FOS FOXO1 FOXO3 GAA GABARAP GABARAPL1 GABARAPL2 GAPDH GNAI3 GOPC GRID1 GRID2 HDAC1 HDAC6 HGS HIF1A HSP90AB1 HSPA5 HSPA8 HSPB8 IFNG IKBKB IKBKE IL24 IRGM ITGA3 ITGA6 ITGB1 ITGB4 ITPR1 KIF5B KLHL24 LAMP1 LAMP2 MAP1LC3A MAP1LC3B MAP1LC3B2 MAP1LC3C MAP2K7 MAPK1 MAPK3 MAPK8 MAPK8IP1 MAPK9 MBTPS2 MLST8 MTMR14 MTOR MYC NAF1 NAMPT NBR1 NCKAP1 NFE2L2 NFKB1 NKX2-3 NLRC4 NPC1 NRG1 NRG2 NRG3 P4HB PARP1 PEA15 PELP1 PEX14 PEX3 PIK3C3 PIK3R4 PINK1 PPP1R15A PRKAB1 PRKAR1A PRKCD PRKCQ PRKN PTEN PTK6 RAB11A RAB1A RAB24 RAB33B RAB5A RAB7A RAC1 RACK1 RAF1 RB1 RB1CC1 RELA RGS19 RHEB RPS6KB1 RPTOR RUBCN SAR1A SERPINA1 SESN2 SH3GLB1 SIRT1 SIRT2 SNX30 SNX4 SPHK1 SPNS1 SQSTM1 ST13 STK11 SUPT20H TBK1 TFEB TM9SF1 TMEM74 TNFSF10 TP53 TP53INP2 TP63 TP73 TSC1 TSC2 TUSC1 ULK1 ULK2 ULK3 USP10 UVRAG VAMP3 VAMP7 VEGFA VMP1 WDFY3 WDR45 WDR45B WIPI1 WIPI2 ZFYVE1 ZKSCAN3
Column: KAUP_A_1856493_SM1378.xlsx-Table_S6-_Autophagy_genes-Table_S6_Compared_autophagy-associated_genes
Caption: Supplemental Material  Click here for additional data file

Genes (96): AKTIP ATG13 BAG1 BCL2L1 BIRC5 BNIP3 CAPN1 CAPN10 CAPN2 CDKN1B CTSD CX3CL1 CXCR4 CYLD DAPK1 DAPK2 DTX4 EEF2K EIF2S1 ERN1 FKBP1A FKBP1B FOXO1 FYCO1 GABARAPL1 GAPDH HSPA5 IHO1 IRGM ITGA6 KIF5B LNX1 LONRF2 LONRF3 MAP1LC3B MAP1LC3B2 MAPK3 MARCHF10 MARCHF11 MARCHF9 MKRN3 MYC MYLIP NAMPT NSMCE1 OBI1 OTUB2 OTUD1 OTULINL P4HB PCGF5 PDZRN3 PEA15 PEX10 PINK1 PLAG1 PLAGL1 PML PRKAB1 PSMA8 PSMB8 PSME1 PSME4 RAB7A RNF10 RNF112 RNF114 RNF115 RNF144A RNF144B RNF150 RNF152 RNF157 RNF170 RNF208 RNF8 SCOC SPHK1 SQSTM1 STX17 TNFAIP3 TNFSF10 TP53INP2 TRIM36 TRIM45 TRIM55 UBA2 UBA7 UBE2J1 UBE2L6 UCHL1 UHRF2 ULK1 USP16 USP18 USP46
Column: KAUP_A_1856493_SM1378.xlsx-Table_S8-RNAseq_raw_data-Table_S8_RNAseq_data_derived_from_siZfp418_knockdown_in_neonatal_rat_ventricular_myocytes
Caption: Supplemental Material  Click here for additional data file

Paper: PMC8526018
